Source: Rummagene, which extracts columns of genes from supplementary tables. Genes are given as human symbols even where the study used another organism, and not in the table's order.

Genes (22): ACCSL AKR7A2 AKR7A3 AKR7L CSNK1A1 DCAF12 DMD EIF1AX HFE HLA-A HLA-B HLA-G MAGEA8 OR7A10 PRAMEF12 PRAMEF8 TMA7 UTRN VN1R4 ZNF300 ZNF33A ZNF8
Column: jkac241_supplementary_tables.xlsx-Table_S5-Unnamed_4
Caption: files were downloaded for each species from NCBI and used for downstream analyses (see **Supplementary Table 1**)  Click here for additional data file

Genes (184): AASS ABHD18 ABRAXAS2 ACTR2 ADAM9 AK9 ALG14 ANXA7 APPBP2 ARHGAP18 ARMH3 ATG16L1 ATG7 ATXN3 BBOF1 BCKDHA BLMH BMS1 CACHD1 CAMSAP2 CAPRIN1 CAPSL CBY2 CDC5L CFAP44 CFAP52 CFAP70 CFAP99 CLNK CNOT4 CNR1 COG2 COG6 COIL CUL1 DGCR8 DMP1 DNA2 DNAJA2 DNAJC10 DNAJC13 DYM EFHB EHBP1 EIF2B3 EIF4B EIF5B ELMOD3 EPG5 FAM131C FAM13B FANCL FIP1L1 FKTN GAB1 GABBR2 GABPB1 GALT GAS2L3 GBE1 GIGYF2 GMPS GPBP1 GPR83 HADH HAUS3 HORMAD2 INTS8 INTS9 KERA KIF18A KIFAP3 LIPC LONP2 LRRCC1 LRRTM2 MAPDA MAT2B METTL16 MLH1 MMACHC MMP20 MPPE1 MRPL19 MSH4 MYLK3 NAPG NCEH1 NCOA5 NDRG3 NFKB1 NFXL1 NIPA1 NIPAL3 NOAZFP NOBOX NOP58 NR1D1 NRDC NRG1 NUCB2 NUP107 NUP133 NUP205 ORC5 OTC OXNAD1 PARD3 PHC3 PHF21A PHKB PICALM PLA1A PLEK PNPT1 POPDC1 POU1F1 PPIL4 PRR5L PSMA6 PTPN9 PXK PXYLP1 RAB3GAP1 RAE1 REEP1 RELCH RFC4 RHBDL2 RINT1 RIPOR2 RNF17 RNFT1 RPRD1B RTCB RUVBL1 SERPINB2 SLC18B1 SLC35A5 SLC45A2 SMOC2 SNRNP40 SPINK5 ST3GAL2 STING1 SUGT1 SUPT16H SYTL4 SYTL5 TBC1D19 TBCD TBCK TELO2 TFAP2C THG1L TMEM144 TMEM150C TMEM54 TMTC2 TREH TRIM35 TRIM7 TRIP4 TRMT6 TRNT1 TST TTC12 TTC33 TTLL5 TXNDC16 UMODL1 UNC80 USP39 USP48 UTP18 VGLL3 VPS52 VWCE WDR37 WDR75 WRN XPOT XRCC5 ZPLD1
Column: jkac241_supplementary_tables.xlsx-Table_S8-Unnamed_1
Caption: files were downloaded for each species from NCBI and used for downstream analyses (see **Supplementary Table 1**)  Click here for additional data file

Paper: PMC9635661
